Gene lists read by software from the paper's tables and supplementary files (Rummagene). Names were converted to human gene symbols, whatever the organism studied; row order is not kept.

Genes (15): CXCL14 CSF3 SERPING1 IL32 IL11 LIF CXCL11 IL33 IL4I1 C3 CCL5 SERPINB9 FGF1 CXCL2 SERPINC1
Column: bjc201691a.nxml--Unnamed_0
Caption: pathways (Supplementary Figure 4d). We mined the data specifically for differentially expressed soluble factors (**Table 1**)  Growth inhibitory and secreted factors differentially expressed in ps20-transduced WPMY-1 cellsGenePTGS2aCXCL11CXCL6aCSF3CCL5IL4I1C3CXCL2IL8aSERPINC1SERPINF1aSERPING1IL33IL11IL32LIFSERPINB9CXCL14FGF1

Paper: PMC4891514
